Source: Rummagene, which extracts columns of genes from supplementary tables. Genes are given as human symbols even where the study used another organism, and not in the table's order.

Genes (9): CDH1 CLDN1 HMBS OCLN SMTN SNAI1 TJP1 TWIST1 WT1
Column: 13578_2024_1339_MOESM1_ESM.xlsx-EMT-Unnamed_0

Paper: PMC11740338
